Paper: PMC9455823
Gene lists read by software from the paper's tables and supplementary files (Rummagene). Names were converted to human gene symbols, whatever the organism studied; row order is not kept.

Column: foods-11-02604.nxml--No
Caption: The increment values of major order-active flavor components during Gayangju fermentation are shown in **Table 1**  Changes in volatile flavor compounds in Gayangju fermentationCommercial MakgeolliF1F2F3F4F5F6F7F8F9F10F11F12F13F14F15F16F17F18F19
Genes (11): MAMLD1, F8, F9, F12, F2, F7, F11, ATP5PF, F5, F10, F3
